Source: Rummagene, which extracts columns of genes from supplementary tables. Genes are given as human symbols even where the study used another organism, and not in the table's order.

Genes (1316): ATE1, PPP6R1, NT5C2, DNASE2, PIKFYVE, KYAT3, IDH2, NFKBIB, TBL1Y, PPP1CC, TSPAN7, MRRF, NAA35, HOXB3, CHST14, PAXBP1, KLHL23, LILRA2, PRTG, ANKEF1, AGFG1, TSLIG2, HOXB9, UNC50, RANBP3, PCDH20, SYNJ1, API5, ROGDI, TTC16, PTTG1IP, PEX7, ATF3, PLEKHM3, KLHL2, ZEB2, AARD, PACSIN3, CHMP4B, SCAND3, DCUN1D4, LRRC2, LAMTOR3, CCDC102B, LAPTM4B, C18orf54, PRR5, APOL5, NRBF2, CSGALNACT1, LYPD3, KCTD18, INTS11, POLD2, HUWE1, LMF2, NRDE2, GPN1, UNC119B, PQBP1, LDHB, YPEL1, PPFIA1, ADSS2, BCLAF3, TTPA, CSPP1, KCNJ13, SLC37A4, ZSCAN21, GGT7, TJP3, CGGBP1, TMEM18, CHTF8, APH1A, SDHD, CAV2, OAZ2, MAN1C1, PABPC5, RAC2, SH3PXD2A, ANAPC7, AHI1, DLST, PHYKPL, BDP1, ATP6V1H, CLBA1, P2RY1, CHRM5, SH2B1, FGFR4, HERPUD2, RASA4B, LCOR, COXFA4L2, GJA1, LRRC4B, CRYBG2, FH, CTSZ, KRT83, DOK2, TMSB4X, CTDP1, OXA1L, BTAF1, STK16, SHANK2, TNKS, SLC2A8, ERVFRD-1, AFF4, LMOD1, MGAT1, TAF2, CDKAL1, HES1, NPM3, SIRPB1, VCAM1, SP140, RAP2C, CORO1B, TCERG1, SCNN1B, LMNB1, CDK13, CDV3, FEZ2, ZNF57, KLF5, FAM156B, PLEKHG6, RHOQ, PHF8, ISL1, RNF146, RMND5A, PTOV1, CYTH2, LRPAP1, SORBS1, INCENP, PKIG, INO80, ROCK1, CYBC1, TFAP2A, E2F6, CHN2, BCR, YARS1, PRMT5, TRMT61B, KATNBL1, APOBEC3D, HECTD4, SLC39A10, TMEM53, PRKAB1, MTNAP1, NRN1, OTUD4, RNF216, RC3H2, CMKLR1, FOSL2, PLEKHM2, MOAP1, GUCD1, PPARD, ARMCX6, POPDC2, WNT7A, MTRF1L, NAALAD2, CHST10, KRT14, DZIP3, FRAT1, CLK2, RCC1L, CAPG, ST18, CIDEC, DYRK1A, CKAP2L, RDX, GRTP1, EIF2AK2, LSM4, ZDHHC17, ZNF581, SAP18, ARFRP1, MTR, CYP4V2, GSDME, TUBA1A, CCDC144A, ACP2, SLC31A1, TIAL1, ZNF451, TCOF1, PLEKHG4B, DOHH, FAM3A, ANKRD36, YBX3, MYO3A, KHDRBS3, SCYL2, MAN2B2, DDX51, TUBG1, PLXNB1, GLO1, ACAT1, ZNF462, PEG10, FNIP1, CLEC4M, RAB20, SLC46A3, LGMN, SPAG7, ENTPD3, BTBD3, CNEP1R1, TPRG1L, KIFC1, CENPB, RBMX, SPSB3, RETSAT, RNF121, UVSSA, SNAP47, BDNF, CLSTN3, TLE1, POGZ, VAPB, DDIT3, PSMB8, PCCB, MDFI, SF3B4, IGBP1, CTCF, TRAF4, MPP1, RFNG, MAML3, ZNF518A, TP53INP2, TINAGL1, EIF4G3, ADD1, RNF13, TIMM44, ARHGEF18, QKI, MSC, IL18, CCNG1, TNFRSF1B, GABBR1, TMEM150C, CCNK, GTF2H4, HSD17B12, AIDA, TNFSF12, POLR1D, ZNF28, ARL11, C1orf216, PDCD6IP, CHRDL1, C5orf15, TSPYL5, SNUPN, UTP14C, ANKIB1, LOC100533997, MANEA, PTAFR, TXLNG, DDHD2, DNAJB5, TMEM115, KMT5B, SCML1, PHKG2, ATP1A4, HDHD3, ZNF718, GORASP1, MAN1A2, GNAO1, RIC1, LAMA4, EPB41L5, LONRF1, PHF6, ALKBH3, CYTH1, B3GNT2, FUBP3, PROSER2, ARHGEF9, GSTA4, TANK, MED23, DSEL, GCH1, PER3, NSUN4, NABP2, MAGED2, CHAF1A, NUS1, ZNF692, GOLGA3, JKAMP, SEC23B, MCL1, DENND1B, BBS5, GOLGB1, ZFP36L2, STYXL1, LY75, DPYD, SIKE1, SRGAP2B, PGAM1, KANSL3, PTPRF, PCDH10, TLK2, AGTR1, CRYBA1, SEC16B, BRK1, PAPOLA, CMPK1, ZFP36L1, HSD17B7, LRIF1, GNA14, SOX3, APOBEC3G, PPME1, ESRRA, COPE, SEC13, SEMA5B, KIF13B, PSMC3, CD40, ST3GAL4, CADM1, GOLGA6L4, DLG4, MAGEA6, GOLIM4, MOSPD1, VAMP7, ABHD2, NOP56, ITM2C, LUZP1, CLASP1, NFRKB, SOX6, DPH7, LRP10, MAF1, MAP4, MAFG, NBN, DNMT3A, CMTM8, APC, G6PD, C3, TMEM33, CCNC, SELENOS, TMEM64, PXN, PI4K2B, TAF5L, ZNF414, SLC38A2, ADAM15, ARHGEF35, EEFSEC, MIF4GD, PRELID3B, GALNT11, DUSP18, NSFL1C, PNO1, ZWILCH, KBTBD2, APMAP, PUM2, LIFR, POFUT2, SLC39A1, TNPO1, GRIP1, COG4, RBM41, ETFA, SYTL1, AACS, ZMYND11, SUCLA2, ADAM20, PCMT1, RNASE4, PDPK1, DIO3, GPR179, FMNL2, SPEG, FRY, CD86, LGR5, HCN2, POTEF, DIAPH1, SRF, RRM2, SNX21, FMNL1, MAP1LC3C, EME1, PKN2, TMEM179, HLA-B, CAP1, YES1, PKD1, APBB3, QPCTL, NADK2, GLYCTK, ANKRD13B, MRE11, RUVBL1, ZNF280D, SRP9, NR2E3, STRN3, ITGB3, LRCH2, PAIP2, HSD17B6, MADD, ARHGAP19, RBCK1, RUNX1, CALHM5, CELF1, ECH1, ETF1, PRKAG1, IPMK, STMN3, PCID2, PRMT7, MRC1, H2AC20, SAXO6, SPG7, ARF1, GULP1, ELMOD3, RNF40, PLEKHO1, ACP6, ZNF846, TFPT, LSM14B, RAC3, STK32C, PACRGL, PNMA1, E2F7, TUBG2, NDUFB5, NT5C3B, CRYZ, IDH3B, NEURL4, MAT2B, FXR2, FAM47E, PRUNE1, ADAMTS7, BTN2A1, SNX3, MCTS2, SELENOT, MAGEA4, CD84, AP5Z1, PIGS, RAPGEF6, SLC26A11, KLHL22, TENM3, HK3, F7, TBL1XR1, MOV10, SMARCC1, ZNF274, TRPV5, ARL6IP1, ADCY5, ZNF32, NEDD4L, KHDC4, IFI35, GALM, DOCK7, DMTF1, GET1, NUTM2F, UBAP2L, PTGES2, ZNF408, USP19, USP34, DHX38, OGG1, POLB, VSTM4, KRT6C, MAGEF1, MFSD8, MAP4K3, SLC13A4, SDK2, DNAL4, DENND2B, DDX60, PPP1R37, STX2, CAMSAP2, MCOLN1, GPX3, VEGFA, HSD3B2, ELOF1, GNB2, DHX15, STOML2, ARVCF, DUSP14, HDAC8, TBL3, PRMT1, LYRM1, EEF1A1, ARPC5, MED12L, L3MBTL2, MCFD2, POLR1C, TMEM203, PDE3A, C2CD2, SERPINB2, FAM167A, CPED1, HNRNPA1, PITPNM1, SELPLG, IST1, APBB1, E2F4, SNRNP70, HOOK1, PPM1H, RMND1, GGACT, MAP1B, SOX7, DZIP1, IER3IP1, BAGE4, RALBP1, USP31, TPP1, MYADM, SPEN, BAP1, GTPBP2, PRPS1, SNRK, ARHGAP42, BCAM, FAM169A, ARHGAP23, FAM3C, STX3, SRRM2, SDHA, RRP1, XPO5, AGTRAP, IL15RA, KISS1, IL33, PEX11G, PDP2, NGRN, SLC25A4, TNFAIP8, KHSRP, ENC1, RNF215, TMED9, RAPGEF2, TM4SF1, TPM1, FBXO44, SUGCT, ATG12, ADGRG3, ACVR1, CHSY3, HTRA3, ZBTB21, PARL, SEC22C, SNTB2, AREL1, ZMYM3, SMG5, PDZRN3, OR51E1, SEMA3C, GBP1, MAGI1, KCTD5, UBXN8, COLGALT1, CD164, SYCE1, KMT2E, MRPS30, SHLD1, SKI, DGAT2, GATA2, MED27, ESCO1, TOP1, MXD1, SPAST, KL, SPTLC3, FAM117B, OR2W3, POLR3F, NEK11, VPS11, BRMS1L, PSMC5, NECTIN4, PTPRK, GIT2, HS6ST2, PPP1R12B, PIGW, TRANK1, AFF1, WASF1, ORC3, TRIM5, ACTB, IL18R1, KDF1, ZNF691, PAPPA2, NIF3L1, PDXK, CRLF2, ZNF697, ZFY, FBLIM1, PDE4DIP, C7orf25, BORCS6, IL6R, ADAT1, THOC2, CD48, TLR4, SLC25A6, ELK4, DEPDC5, LCK, SLC2A10, TYK2, RNF25, G6PC3, RNF167, EPS8L1, PGR, AHCY, BTN3A1, ERGIC3, SLC27A4, TMEM229A, ELK1, FBRSL1, VMA22, CDC37, PDCD2, DIPK1A, SLC12A9, PHB1, TRMO, GALE, USP25, DNAJB2, ORC2, XRN2, PTMA, YPEL4, CYCS, TDG, VWA1, ITGB1, ISCA1, IGF2BP2, LYPLA2, HACD1, ZNF687, EIF2S3, EPHA2, TOP3B, TMEM278, ZNF282, PDLIM2, CAND1, LATS1, DIPK2A, TGFB2, MBNL1, IP6K2, ZNF559, KCTD14, NRCAM, ZUP1, LIMS2, MFGE8, GMPPB, ZSCAN30, RPAIN, ADCK2, UPF2, FOXN2, SPATA2L, TFG, EDEM3, WLS, DDX21, TAX1BP3, CEND1, MXRA7, ENG, CUTC, HAUS7, IQCJ-SCHIP1, UHRF2, USP32, PRKDC, GDPD5, FOLR2, PLA2G2A, RCAN3, IARS1, RPL22, ATP6V0E2, FAM8A1, DCPH1, DNPEP, GNPDA1, LANCL1, SLC45A4, RPS3A, ARHGEF25, ZNF184, SFMBT2, CDK5RAP1, LOC391322, MEX3B, HSP90AB1, ASS1, FAM219B, LGALS8, CAPZA2, FRYL, NCKIPSD, PCNA, MRFAP1, MAPKAP1, SLC6A4, ATXN3, INPP1, ACP3, MRAP, THOC5, ING5, OPA1, PSMD10, SLC4A2, U2SURP, PTPN14, MINPP1, HOXB8, VCPKMT, DST, TWF2, PRRC2A, KRT8, MPDU1, KYNU, IMPA2, MALT1, ZNF207, SOX5, SDHB, RABL6, CLIC4, SPIN1, PKDCC, COPS8, ADGRA3, KIAA1143, ABCA8, AQP3, CANX, SMIM13, ELF1, COQ8B, SRSF10, DDI2, TBL1X, MAN1B1, CCT5, HDDC2, KIAA1671, ALPL, FAM133B, TTC4, RBM23, POF1B, CNIH1, B3GNT9, NAPRT, EID2, CD9, ENTPD1, TAB2, SERINC3, SHPRH, SUSD2, CYB5R4, UBL4A, TUBA1C, PLS3, TVP23B, GOLT1B, LEPROT, UTRN, CA5B, NPAT, CRCP, DLG1, ZBED8, KIRREL1, SUN2, SHOC2, TET2, ENPP5, PPA1, MRPS18B, GLS, DCK, RBBP9, SESN1, EPB41L4A, CEACAM3, WDR44, CCNG2, WTAP, TCEA1, NFATC2, CDIPT, C6orf89, SIRT2, FAM135A, RPL5, IMMT, UBE2E3, RTN1, DCAF13, NAPG, HOXB2, AKR1A1, WNK2, TOR3A, PLXNC1, XRRA1, HSPA8, SLC35B3, MT-ND6, METTL21A, CACHD1, FANCD2, TRIM34, HMBOX1, SNRPN, RAB17, TCHHL1, SERPINE1, WASF2, FOXRED1, BRD3, CDK8, ZDHHC21, SLC8A1, PSAP, CACUL1, ZKSCAN8, FADS3, ENSA, CD300A, SYNGAP1, ZNF407, TAGLN2, FARP1, EWSR1, FUCA2, ADAM12, CHRNA4, MTCH1, RNF32, CPD, UCKL1, ABHD18, ITGA4, GOLGA8A, CTSA, REST, SMARCA5, HNRNPLL, ADAMTS1, QTRT1, CPXM1, LRRC3C, WDR1, ABCB1, SMARCA2, KRAS, BMI1, ADGRL2, SCAMP1, SHKBP1, NIPAL1, PRPF31, POGLUT3, TSNARE1, ATG9A, TRIO, OLFML3, C20orf96, MTCL3, TSPAN14, KXD1, KCTD9, TUBB2A, DPEP3, GMPPA, ZSCAN31, PSMD14, ST3GAL5, MXRA5, TMPO, H2AC25, RAB5C, ALAD, MXI1, ELMO2, PPM1K, H2BC21, LY6E, IL10RB, ANP32A, ZFP82, HERC2, FAAP20, UCP3, AURKB, DAG1, HOMER3, FUNDC2, FUS, NUFIP1, KIF7, NR1H2, PIK3CB, CDK10, UGGT1, EXOC2, PRDX3, MORN1, SLC7A8, RGS3, FOXO4, ZFAND2B, CERCAM, ZFP91, HLA-DPB1, CCDC85A, MLST8, TCN2, KDM3A, NAAA, RAN, SNRPA1, RBM33, PPP5C, KBTBD4, ASB8, DDX24, BCKDHB, H1-5, NSMF, UAP1, MED8, TMEM222, TRIM2, DECR2, NCKAP1, PLSCR3, VAC14, MED12, MEFV, ZNF827, KIZ, LARGE2, BMP7, SRP68, PGS1, STXBP2, CD300C, BRWD1, ERVW-1, AGPAT4, SETD5, PCDH12, SLC35G2, SIRT5, TUG1, SHLD2, NCOA4, GAPVD1, FTCDNL1, ZC3H11A, AMN, CCDC24, ARHGEF12, ZNF710, LRRC42, RAD17, MATN3, CDCA7, AGBL5, RNF6, FGFR3, UBQLN1, PEAK1, TCP1, SLC30A9, TMEM254, ANK3, MAPK3, RFC3, HHIPL1, ATF7IP, PNMA2, SERPING1, ANKRD10, MFN2, ATG9B, IRF6, CNPY3, CLN3, PCDH17, HIGD1A, PHF23, HIP1R, HP1BP3, MAP3K4, TM2D3, USP5, EEF1AKMT2, BRMS1, NUTM2B, LIG3, SYPL1, ARL17B, ADORA1, MTPN, WASHC2C, PSIP1, ADSL, USP10, ARFGEF3, IL2RA, ATP7A, PHF5A, CIAO2A, ALDH1L2, NLGN4X, ATP2C1, TCF7L2, NOL4L, CDK18, ADGRL4, SNURF, RIC8A, RPL7, PSD4, CHPF2, BSCL2, YWHAZ, WDR91, SCN7A, GAS6, TMEM230, VASP, BTF3L4, APP, FAM221A, DENND1A, PHLDB2, CCNT2, CIMIP2A, SDHC, GBA2, CNN2, FBXW2, ATG14, FKBP10, AKT2, RABGGTB, CD74, PITHD1, PSMF1, ENPP2, TADA1, ATP6V1E2, SDF2, FAM107B, GPR135, MAGEA2B, RPRD1B, GPAA1, HLA-DQA1, SLC4A7, IL7R, RAPGEF1, LTBP3, ABCD1, AFDN, SHC2, ZNF77, C6orf47, MSMO1, ST3GAL3, PENK, GPR171, SON, ZNF532, DLK1, PARP11, ITGB6, TBCK, ZNF671, KLHDC8B, MRPS7, TSC2, CTAGE15, METTL9, TOP2A, SLC71A2, SMG1, MTM1, CYP4F8, NXPH3, WDR46, NCOA3, VDAC1, ANKRA2, NADK, EIF4G2, MICAL2, HNRNPUL2, ECE1, BTD, CEACAM21, PPP1R11, SMC1A, CARD6, TOMM40, NECAP1, HNRNPA2B1, COQ3, LDHA, PYGO1, NECTIN2, MPPE1, HCK, NDUFA10, ZSCAN32, CENPC, SLC26A5, TMEM273, INSIG2, FKBPL, BAG3, NUDT15, BLOC1S5, ADPRM, GSTK1, ARRB1, PRRC2B, CES1, MINDY4, ADAM11, IL4R, DLC1, PGM5, SH3KBP1, PLXNB2, VTA1, LTAP1, CA12, NUF2, SEMA4B, CARMIL1, AGAP1, MAPK12, NCKAP1L, LRRC58, CLEC14A, NIPSNAP2, C2orf69, EXD2, CLPTM1, POTEM, PEX5, NOTCH1, BCLAF1, MIPEP, PLAGL1, NAV1, DCTD, CFLAR, AOC1, SANBR, TMED1, AHSA1, SEC24A, MLYCD, TMEM163, TBX5, TXNDC16, SRSF11, TMEM9, BCL2L1, TIMM23, TACC1, HINT3, FAT4, BRD4, KCTD13, JUNB, B3GNT7, FAT3, DECR1, TMEM126B, CNST, NBPF14, AP1B1, MYL3, CBX5, DDX11, SH3BP5
Column: 13205_2022_3223_MOESM1_ESM.xlsx-Sheet1-Unnamed_6
Caption: Supplementary file1 (XLSX 513 KB)

Paper: PMC9259771
